Paper: PMC12281782
Source: Rummagene, which extracts columns of genes from supplementary tables. Genes are given as human symbols even where the study used another organism, and not in the table's order.

Column: 13148_2025_1932_MOESM2_ESM.txt--Gene
Genes (19): SLC24A4 MYH11 MKKS AIRIM SNTB2 SLX4IP PTPN1 METTL22 ABCF1 WIPF1 ERGIC1 RWDD3 TLCD4-RWDD3 ZNF605 SELENOW TYW2 PTPN14 ORC5 TSPAN2

Column: 13148_2025_1932_MOESM3_ESM.txt--Gene
Genes (14): HCFC1 XRN2 APAF1 SLC12A7 SLC35D1 CAMK2A TMPRSS6 GALNT10 MRPS18A IL12RB2 USP6NL PLIN2 KLF7 FAS
